Source: Rummagene, which extracts columns of genes from supplementary tables. Genes are given as human symbols even where the study used another organism, and not in the table's order.

Genes (1117): ABCB6, ABCB8, ABCC1, ABCF2, ABCG8, ABHD4, ABLIM3, ABT1, ABTB2, ACAA2, ACAN, ACP1, ACTR8, ACVR2B, ADAM12, ADAM17, ADAM19, ADAMTS10, ADAMTS2, ADAMTS9, ADARB2, ADGRB2, ADGRL1, ADORA2A, ADORA2B, AFF1, AGFG2, AGGF1, AGPAT3, AIF1, AIPL1, AKIP1, ALDH3A1, ALDH5A1, ALG11, ALG12, ALKBH2, AMOTL1, ANKMY1, ANKRD1, ANKRD33B, ANKRD35, ANKRD50, ANKRD7, AOX1, AP1G1, AP3D1, AP4E1, APBA1, APBB1, APC2, APOBR, APP, ARB2A, ARF5, ARHGDIB, ARHGEF38, ARHGEF9, ARL11, ARMC6, ARRB1, ASAP1, ASB7, ASF1B, ASPNAT, ASTN1, ATAD2B, ATF4, ATG7, ATP11A, ATP13A5, ATP1A3, ATP2A1, ATP2B2, ATP2B3, ATP6V0A1, ATRN, ATXN7L3B, B2M, B4GALT1, B4GALT5, BACH2, BAIAP2, BCAP31, BCAS1, BCL7B, BDH1, BDH2, BDKRB2, BEAN1, BEND3, BFAR, BMP4, BNC2, BOD1L1, BOK, BPI, BPTF, BRCC3, BRF2, BRIP1, BRSK2, BRWD3, BTBD1, BYSL, C1QC, C1QL2, C1S, C1orf174, C1orf198, C22orf23, C6orf89, C8A, CA1, CA10, CACNA1H, CACNA2D2, CACNB1, CACNG2, CACNG5, CALCOCO1, CALM3, CALML4, CAMK2B, CAMTA2, CANX, CAPN10, CAPN5, CAPN6, CASKIN2, CASP4, CASS4, CATIP, CBLC, CBX8, CCDC167, CCDC198, CCDC24, CCDC25, CCDC3, CCDC69, CCN2, CCSER2, CD300LF, CD34, CD3G, CD40, CD40LG, CD6, CD79B, CD80, CDC20, CDC27, CDC42BPA, CDC6, CDHR2, CDIP1, CDK7, CDKL1, CDKN2B, CDNF, CDPF1, CEBPB, CEBPZ, CELF3, CEMIP, CEND1, CFAP263, CFAP276, CFAP45, CFAP77, CFLAR, CHAT, CHD3, CHD5, CHFR, CHI3L2, CHMP2B, CHRNA7, CHST1, CHST3, CHTF18, CHUK, CIMIP6, CLBA1, CLCA1, CLIC6, CLOCK, CNIH1, CNKSR2, CNNM3, CNP, COG1, COG6, COL17A1, COL4A2, COL9A2, COPG2, COPZ1, COX15, COXFA4L2, CRAT, CRHBP, CRLS1, CRNN, CRY2, CSF1, CSF1R, CSF2RB, CTNNA1, CTNNB1, CTNNBIP1, CTR9, CTSD, CTSO, CTSW, CX3CL1, CXCL14, CXCL16, CXCL2, CYB561D2, CYB5D2, CYB5R1, CYP7B1, CYTH1, CYTH3, CYTH4, D2HGDH, DBNL, DBX2, DCAF7, DCUN1D1, DCXR, DDI2, DDX49, DECR1, DEFB128, DENND1A, DEPDC4, DGAT1, DGKA, DGKG, DHCR7, DHRS11, DHX37, DIAPH2, DLX1, DMAP1, DMD, DMTN, DNAAF11, DNAAF8, DNAJC8, DNAL4, DNALI1, DNASE1L1, DNLZ, DOLPP1, DRAXIN, DRD2, DRG2, DTNB, DUSP15, DUSP23, DUSP9, DYNC1H1, DYNC1LI1, ECE2, ECHDC1, EDEM3, EDRF1, EFHD2, EFR3A, EGFL7, EHD2, EHD3, EIF2A, EIF2S2, EIF3E, EIF4E2, EIF5A, ELAVL4, ELF4, ELMO2, ELOVL6, ELP5, EMSY, EN2, ENO3, ENOX2, ENTPD2, ENTPD8, EPHB4, EPHB6, EPHX1, ERBB3, ERCC5, ERP27, EXTL3, EYA1, EYA3, FAAP100, FADD, FAM114A2, FAM131B, FAM149B1, FAM167A, FAM168B, FAM171A1, FAM171A2, FAM177B, FAM185A, FAM193A, FAM241B, FAM53B, FAM78A, FAXC, FBLIM1, FBXO21, FBXO4, FBXO46, FGD1, FGF19, FGFR3, FGFRL1, FIBCD1, FIGN, FKBP2, FLII, FLNC, FLRT1, FLRT2, FNDC5, FOXA1, FOXK1, FOXN2, FOXN3, FOXP3, FRRS1L, FSCN1, FTSJ1, FUZ, FXR1, FYTTD1, FZD5, G6PC1, GABBR2, GABRB1, GABRB2, GABRB3, GABRP, GABRQ, GAL3ST1, GALNT1, GALNT13, GALNT2, GAN, GAPDH, GARNL3, GARRE1, GBGT1, GCKR, GCM1, GCN1, GCNT2, GCSAM, GDF10, GFOD1, GFPT2, GFRA2, GGA3, GIGYF1, GIPC1, GLMP, GLRA2, GLS, GLTPD2, GLUL, GLYR1, GM2A, GMDS, GMEB2, GNA11, GNA15, GNAO1, GNAZ, GNB1, GOLGA3, GPATCH2, GPLD1, GPR108, GPR146, GPR37L1, GPSM1, GRAMD1B, GRAP2, GRIA4, GRID1, GRIK4, GRK2, GRK6, GSK3A, GSTA1, GTF3C5, GTPBP3, GUCY1A1, GUCY1A2, GZMK, H2AC6, HABP4, HAL, HECW1, HEPACAM2, HES1, HES4, HESX1, HHIP, HHIPL2, HID1, HIP1R, HMGXB3, HNRNPU, HOXA3, HOXB9, HPCA, HPCAL1, HPN, HRH1, HSD11B1L, HSD3B7, HSF1, HSPB7, HYAL1, HYKK, ICAM5, ID1, IDNK, IFIH1, IFITM3, IFNGR2, IFNLR1, IFT122, IFT80, IFT88, IK, IL11RA, IL12RB1, IL17REL, IL18BP, IL1A, IL4R, INHBA, INKA1, INPP5A, INSC, INTS10, IQCE, IQSEC3, IRAK1BP1, IRX2, IRX3, ISL1, ISYNA1, ITGA3, ITGA5, ITGB2, ITGB5, ITM2B, JAG2, JARID2, KAT8, KCNE4, KCNG1, KCNIP3, KCNJ2, KCNQ5, KCNS1, KCP, KIAA0040, KIAA0513, KIF13A, KIF15, KIF5A, KLF7, KLHDC2, KLHL1, KMT5A, KPNB1, KRTCAP3, L3MBTL2, LAPTM5, LATS2, LCLAT1, LCOR, LCP1, LDHD, LHFPL6, LIMD1, LMNA, LMX1B, LPCAT1, LRIT1, LRP3, LRRC14B, LRRC19, LRRC31, LRRC4, LRRC43, LSAMP, LSS, LUM, LY86, LYG2, LYPD2, LZTR1, MACROH2A2, MADD, MAIP1, MAK16, MANSC4, MAP2K2, MAP2K5, MAP3K8, MAP7D1, MAPK10, MAPK12, MAPK3, MAPK7, MAPK8IP3, MAPRE3, MARCO, MASP1, MAST1, MATCAP2, MBD1, MCM7, MDFIC, MDGA1, MDH1B, MED1, MED16, METTL18, MFAP3L, MFAP4, MICAL1, MIDN, MIF4GD, MINK1, MIOX, MLEC, MLST8, MMRN1, MNT, MOB3A, MPRIP, MR1, MRPL4, MRPL49, MRPS14, MRTFA, MRTO4, MSRB1, MSX1, MTHFSD, MTNAP1, MTTP, MUC6, MVB12B, MX2, MXRA7, MYF6, MYL9, MYLK4, MYO19, MYO1F, MYOZ1, MYT1L, N4BP3, NAB2, NACC1, NACC2, NAGS, NAPB, NAPG, NAT10, NAT14, NBEAL2, NCAM1, NCAN, NCF2, NCK2, NCOR2, NDE1, NDEL1, NDOR1, NDRG1, NDUFS3, NEDD4, NEFM, NEIL2, NEURL1, NEURL2, NFIC, NFIX, NFKBID, NGF, NGFR, NKX6-1, NLGN3, NLRX1, NME1, NMNAT2, NOL7, NOM1, NPEPL1, NPLOC4, NPTXR, NR1D1, NR2E1, NR2F1, NR4A2, NRAP, NRBP1, NRP2, NSD2, NSF, NSMAF, NSUN5, NT5E, NTMT2, NUDT16L1, NUFIP2, NUP58, NUP98, NVL, OCIAD2, ONECUT1, OPA3, OPCML, OPRL1, OSBPL9, OSR1, OTUB1, OXCT1, OXTR, P2RY12, PACRGL, PACS2, PAFAH2, PAK2, PALM2AKAP2, PALM3, PAPLN, PARK7, PARVG, PATJ, PATZ1, PAX5, PBX1, PBX2, PBX3, PCID2, PCMTD1, PDE2A, PDE4C, PDE9A, PDGFC, PDLIM3, PELI3, PER1, PFN1, PHB1, PHF8, PHYHIP, PHYHIPL, PI15, PIGL, PIK3CD, PITPNM2, PITRM1, PJA1, PKD1, PKM, PKNOX1, PLA2G1B, PLAGL2, PLCB1, PLCXD3, PLD2, PLEKHD1, PLEKHG6, PLEKHO1, PLPP1, PLPPR1, PLPPR2, PLSCR3, PLSCR5, PLXDC2, PLXNA4, PMF1, PMP22, PNPLA6, POMGNT1, PORCN, POU3F2, PPIB, PPP1R15B, PPP1R16B, PPP1R18, PPP1R3B, PPP1R7, PRDM11, PRDM8, PRDX2, PRELP, PRKAB1, PRKCB, PRKCD, PRKCG, PRMT2, PRMT9, PROKR2, PROM2, PROSER1, PRPF19, PRPF8, PRR14L, PRRC2B, PRRT1, PRRX1, PRSS12, PSME3, PTCH1, PTCHD1, PTGFR, PTGIS, PTHLH, PTK6, PTP4A3, PTPA, PTPN5, PTPN6, PTPN7, PTPRE, PTPRH, PURG, PXK, PYCR1, R3HDM4, RAB11B, RAB11FIP5, RAB22A, RAB3A, RAB6B, RAB7A, RAB8A, RAC2, RAD52, RAD54L, RANBP3, RARA, RASL11B, RASSF1, RASSF7, RAVER1, RAX2, RBL2, RBM23, RBP5, RCBTB1, RCVRN, RDH13, RECQL5, REEP2, RELA, REV1, RFX7, RGMA, RGP1, RGS1, RGS13, RGS19, RGS21, RGS5, RGS8, RHBDD2, RHOBTB3, RHPN1, RIBC1, RIC3, RIC8B, RIGI, RIMS1, RIMS3, RIN3, RINT1, RIPK1, RMND5B, RND2, RNF141, RPF2, RPL7A, RPP30, RPS6KA3, RRM2B, RRN3, RTKN, RTN4RL1, RUNDC3A, RUNX1T1, RWDD2A, RXFP1, SACK1F, SACK1G, SAMD12, SAMD4A, SBK3, SBSPON, SCAMP2, SCAMP4, SCARA3, SCARF2, SCD5, SCMH1, SCML4, SCN4A, SCN4B, SCN9A, SCP2, SDCBP2, SDR42E1, SEC14L5, SEMA6A, SERHL2, SERPINB1, SERTAD2, SETD3, SFRP1, SGCA, SH2D1B, SH3BP5L, SH3GL1, SH3KBP1, SH3PXD2B, SHH, SHISA7, SIK2, SIK3, SIKE1, SIT1, SKA2, SLAMF1, SLC12A7, SLC15A1, SLC16A12, SLC16A2, SLC17A1, SLC1A4, SLC22A13, SLC22A3, SLC22A8, SLC24A2, SLC25A11, SLC25A27, SLC25A43, SLC25A44, SLC29A1, SLC31A1, SLC34A2, SLC35D4, SLC35G1, SLC38A12, SLC39A5, SLC43A2, SLC44A1, SLC4A1, SLC4A11, SLC4A4, SLC4A5, SLC4A8, SLC5A11, SLC5A12, SLC5A8, SLC67A1, SLC6A15, SLC7A1, SLC7A8, SLC8A3, SLC9A1, SLCO2A1, SLITRK3, SLITRK6, SMAD2, SMAD4, SMARCD1, SMCO1, SMCR8, SMG6, SMG9, SMIM24, SMLR1, SMOC2, SNAI2, SNX10, SNX33, SNX7, SOD3, SOFU1, SON, SORCS2, SOX10, SOX8, SP7, SPATA32, SPHK1, SPIN1, SPINDOC, SPIRE2, SPMIP5, SPO11, SPOPL, SPOUT1, SPPL3, SPRED2, SPRY1, SPRY4, SPTB, SPTBN1, SRSF4, SSR1, ST3GAL1, ST6GALNAC4, STARD8, STAT1, STC2, STK10, STK35, STK40, STMN3, STOML2, STPG2, STX18, STX1B, STXBP2, STXBP6, SULT1B1, SULT2A1, SUPT3H, SUPT4H1, SUPT6H, SURF2, SWSAP1, SYN1, SYNDIG1L, SYNJ1, SYT17, SYTL1, SYVN1, TAF1A, TAF1B, TAF5L, TAF6, TAMALIN, TAOK2, TARS1, TBC1D17, TBC1D9, TBL2, TBR1, TBX6, TCF21, TCF3, TCF7L2, TCFL5, TEAD1, TEAD4, TECR, TEDC2, TENM2, TENM3, TENT4A, TENT4B, TET2, TFAP2C, TFDP2, TFPT, THAP9, THBS3, THEM6, THEMIS2, THNSL1, THRA, TIMM21, TIMP2, TK1, TLK2, TLNRD1, TM4SF4, TM7SF3, TMBIM6, TMCC3, TMED5, TMEM106A, TMEM150B, TMEM150C, TMEM169, TMEM175, TMEM18, TMEM52, TMEM59L, TMEM68, TMEM9, TMPRSS11A, TMT1B, TNFRSF1A, TNIK, TNIP3, TNK1, TNN, TNNI1, TNPO2, TNPO3, TOP2A, TPM1, TPM2, TPM4, TRAF3, TRAF7, TRAK1, TRAM2, TRAPPC14, TRARG1, TREML2, TRIM15, TRIM44, TRIM46, TRIM54, TRMT112, TRMT6, TRMT9B, TRNT1, TRPM2, TRPV5, TSPAN11, TSPAN9, TSPEAR, TTC19, TTLL1, TTYH3, TUBAL3, TUBG1, TXNDC17, U2AF2, UACA, UBA7, UBE2K, UBE2M, UBE2O, UBE2QL1, UBOX5, UEVLD, ULK2, UNK, UQCC1, UROD, USP25, USP37, USP45, USP6NL, USP8, UTP18, UTS2B, VAPB, VPS36, VPS37B, VSNL1, VSTM1, VSTM2B, VWA5B2, VWF, WBP1L, WDR35, WDR45, WDR45B, WDR5, WDR7, WIPI1, WWC3, XPNPEP1, XRCC1, YIPF2, YPEL4, ZBTB46, ZDHHC21, ZDHHC3, ZFP36L2, ZFYVE21, ZIC3, ZMAT3, ZMYM2, ZNF165, ZNF25, ZNF274, ZNF311, ZNF35, ZNF383, ZNF43, ZNF449, ZNF488, ZNF507, ZNF512, ZNF516, ZNF672, ZNRD2, ZRANB1, ZSCAN25, ZSWIM8
Column: INI901560_Supplemental_material3.xlsx-Sheet1-Unnamed_2
Caption: INI901560 Supplemental material3 - Supplemental material for Analysis of microRNA expression profiles in porcine PBMCs after LPS stimulation  Click here for additional data file

Paper: PMC7903524
